Paper: PMC13546301 (part 1 of 3)
Source: Rummagene, which extracts columns of genes from supplementary tables. Genes are given as human symbols even where the study used another organism, and not in the table's order.

Column: 41467_2026_77377_MOESM1_ESM.pdf-2-NRX1-3
Genes (42): CNTN1, SLIT1, RTN4R, CBLN1, XKR6, NXPH3, GRIA1, GRIA3, SYT11, CBLN4, PCDH1, LRFN3, ASTN1, TAFA2, PRRT1, RGS7, APLP2, VWA8, ITM2C, NLGN2, NLGN1, C1QL3, TRPV2, PTPRF, PTPRD, NSG2, XKR4, CBLN3, NLGN3, CALR, NXPH4, CADM3, SLIT2, ITM2B, SLIT3, PTPRS, LRFN1, GRIA2, NXPH1, TAFA1, GRM4, CBLN2

Column: 41467_2026_77377_MOESM1_ESM.pdf-4-CBLN1_2; 41467_2026_77377_MOESM1_ESM.pdf-5-CAH10; 41467_2026_77377_MOESM1_ESM.pdf-6-CBLN1_2; 41467_2026_77377_MOESM1_ESM.pdf-7-CBLN1_2; 41467_2026_77377_MOESM1_ESM.pdf-8-CAH10
Genes (11): GRID2, CBLN1, CBLN2, XKR6, PTPRS, TRIM21, NXPH1, GRM4, CBLN4, CBLN3, PTPRD

Column: 41467_2026_77377_MOESM1_ESM.pdf-9-CAH10
Genes (27): GLRB, LRFN1, CBLN1, ITM2B, PTPRS, XKR6, NXPH1, NEGR1, PTPRF, XKR4, GLRA2, CBLN4, PTPRD, LIN7B, OLFM1, GLRA1, OLFM3, GPC1, NXPH4, LIN7A, CD47, LRFN3, CADM3, CBLN2, CBLN3, PLPP3, LSAMP

Column: 41467_2026_77377_MOESM1_ESM.pdf-10-PTPRS
Genes (23): PCDH1, CBLN1, PTPRS, CBLN2, CBLN4, XKR4, NTRK3, ITM2B, LRFN4, LRFN5, ITM2C, LRFN2, NDRG3, NXPH1, LRFN3, PTPRF, PTPRD, UNC5A, SYT11, LIN7B, ASTN1, LRFN1, TENM4

Column: 41467_2026_77377_MOESM1_ESM.pdf-11-T178B
Genes (20): GRM4, LRFN1, SYT11, GRIA3, NTRK3, GRIA1, GRIA2, CBLN1, NLGN3, LIN7B, ITM2B, LRFN4, PTPRF, ASTN1, NLGN2, ITM2C, PRRT1, UNC5A, PTPRD, PTPRS

Column: 41467_2026_77377_MOESM1_ESM.pdf-14-LRRT4
Genes (12): GRIA2, PTPRS, GPC5, GPC4, MARK1, GPC1, GSG1L, SDC4, DLG3, GRIA1, GRIA3, PTPRD

Column: 41467_2026_77377_MOESM1_ESM.pdf-17-CAC1A
Genes (10): GPM6A, SYT1, CBLN1, PTPRS, GRM4, SYT9, CBLN3, SYT3, STX1B, SV2A

Column: 41467_2026_77377_MOESM1_ESM.pdf-20-NLGN1
Genes (8): NLGN3, GPHN, NLGN2, GLRA3, NLGN4X, GLRA1, GLRB, GLRA2

Column: 41467_2026_77377_MOESM1_ESM.pdf-23-SYT11
Genes (18): KIF1A, ASTN1, KCTD8, GPC1, CDC42BPA, GRM2, TRPV2, ITM2C, KIF1B, SYT11, NTRK2, APLP2, SNPH, NSG1, ITM2B, ATRN, RFTN1, PTPRS

Column: 41467_2026_77377_MOESM1_ESM.pdf-25-A4_APLP2
Genes (17): ITM2B, EPHA4, STMN2, CLSTN1, CLSTN3, STMN3, STMN4, NSG2, CADM3, APLP2, ITM2C, LRRN3, PTPRD, C1QL3, NSG1, L1CAM, SYT11

Column: 41467_2026_77377_MOESM1_ESM.pdf-26-NOE1
Genes (13): RPS4X, VWC2L, SIRPA, GRIA1, OLFM2, GRIA4, NRN1, PRRT1, VWC2, GRIA3, OLFM3, ATP6AP2, CNIH2

Column: 41467_2026_77377_MOESM1_ESM.pdf-27-CCG2
Genes (7): PRRT1, GRIA2, GRIA4, GRIA3, CNIH2, GRIA1, GSG1L

Column: 41467_2026_77377_MOESM4_ESM.xlsx-Fig1d-normalized_protein_abundance_values_related_to_Figure_1D
Genes (22): NXPH4, NXPH1, PTPRS, NLGN3, PTPRF, XKR6, LRFN1, ASTN1, NXPH3, CBLN4, PCDH1, ITM2B, NLGN2, CBLN3, ITM2C, CBLN2, CBLN1, CALR, PRRT1, APLP2, PTPRD, RTN4R

Column: 41467_2026_77377_MOESM4_ESM.xlsx-Fig2b-Unnamed_1
Genes (583): TRIO, TRPV2, KCNC1, UBAC2, LIN7B, EXOC7, AQP4, DPP10, PRDX2, FAAH, TAOK2, MARK1, CMC1, GRIA2, AZGP1, MFN2, PDE2A, BRSK1, SUGP2, MYO6, PCDH9, RHOG, KIFAP3, ANK3, RRBP1, APOBEC3H, TMCC2, MPP2, GRID2, CDIPT, LRFN3, ACAT1, EEF1A1, RAB5A, INTS7, SYT5, CSN2, ARL8B, HYOU1, NCAM1, GRM2, NTRK3, MTDH, SPTBN1, ITM2B, TTC7B, LMNA, GRM7, EIF3L, VTI1B, TTYH3, UQCRC2, SNRPA, MAP1A, SLK, MINK1, CDKL5, NXPH3, PRDX5, TAMM41, NEBL, PYGB, PPIB, C1QB, GRIK4, OPA1, ICMT, SNPH, LGI3, GRM5, UPF1, EMD, MYH9, ALYREF, MTX2, SLC25A10, PLD2, GNB5, PURB, LRFN2, SNRPD1, DCD, PTPRS, UQCRC1, PTPRU, PORCN, RPL14, CDC42, STX12, LRFN4, TRIM21, CD47, SNTB2, GLRA1, RRAS, HADHA, AP2B1, KCNT1, PHB1, RAB2A, SV2B, EXOG, PTPRA, TMOD2, EIF3B, CPSF7, TNIK, MTMR1, RRAS2, MBP, TUFM, TMOD1, DHX15, CSRP1, FHL1, PARD3, RHOF, EFR3B, CDK18, BIN1, PLIN1, SYN2, RAP2A, KCNC3, ASTN1, NOS1, NEFL, RAB10, TMX4, C1QL3, BRSK2, ABHD3, BAG2, HACD3, GRIP2, UQCRQ, IDH3B, CNTN1, AP3B2, PHGDH, DLG2, C1QA, STX5, EIF3E, RAB1A, ATP9A, TPPP, WDR37, HADHB, RGS11, SDHB, PRPS1, AGFG1, MYH14, DHRS7, STMN3, CTBP1, NPTN, ROBO2, DMD, HELB, NCOA5, KLC2, GRIK5, SLC25A16, PRDX1, KCNB2, KCNA2, SLC24A2, TRA2B, AKAP9, ACTN1, MLC1, ACAD8, RAB9A, SYNPO, FAS, CDC42BPA, RAC1, PCBP1, MYADM, ROGDI, NDRG2, SV2A, PPP1CB, FLRT2, CENPE, NSF, MTCL3, DPM1, DMXL2, LMNB1, SYT2, TENM2, MAG, RAB7A, ABCA5, MEST, KIAA1217, RHOA, CYTH3, LAMC1, FLOT2, CNP, DHCR7, DLD, AGK, RALA, CLDN1, GCDH, ABCE1, AP2M1, RAB35, PTPRF, CERS1, MYH10, SRPRB, CROCC, VDAC3, SCN1A, HCN1, ETFA, RIMS2, SMU1, ARPC2, MOG, DGKB, ACTB, PURA, GPHN, KCNB1, RAB4B, LDHB, SDHA, EWSR1, MAPK8IP3, GSG1L, GPM6B, VPS35, CBLN4, LDHA, TENM4, RAB14, ADCY8, ITM2C, PRSS3, CBLN3, NWD2, DAAM2, GRIA1, RAB21, RAB3A, DCTN4, PRRT1, MAP1B, MOBP, HSDL1, DHRS1, ELMO2, RAB5C, ANK1, NLGN3, PTPRT, PHB2, GRIA3, FBXO41, RACK1, EXOC4, CMC2, MAPT, ATP5PD, AP2A1, ARC, FIBP, ABCB7, KTN1, CPSF4, KCNN2, ERC2, TFRC, CAMKV, SBF1, MTARC2, TRIM2, KIF5B, ADCY5, SFXN5, DCTN1, SLC32A1, ASIC1, GRM3, GRM1, GNAQ, ADCY2, NDRG3, LRFN1, TAOK1, ALMS1, BNIP1, DLG1, RTN4, UQCR10, PARP4, AIFM3, PPP1R3A, RGS7, YKT6, OPA3, GCN1, GNA12, HNRNPU, HK1, PRRT3, TRIM3, MTCH1, JPH1, DCLK1, NFS1, GNAI1, CPSF6, SYT1, MTCH2, DGAT1, GOSR1, LMNB2, APC, DHX9, RAB12, ACAA1, SCN2B, KCTD8, HNRNPM, ADD2, VDAC2, BCAM, KIF2A, C1QC, PI4KA, RGS7BP, GRM4, ADCY1, RHOT1, CKAP4, AP2A2, ANK2, HSPA9, DDX5, DLG4, ATP5PO, STX1B, CIP2A, SYT11, PHF24, RBM25, DDX3X, PURG, EPPK1, CHTOP, U2AF2, DGKE, MPC2, DSG1, TEN1, CPSF1, MARK4, SAMM50, PABPC1, SGPL1, NLGN2, BDH1, BSN, ROCK2, MYO1B, TECR, CNR1, KALRN, EPB41, LASP1, ADD1, EIF3M, RAB2B, EIF3I, RAB30, NEFM, EPHA4, PKP4, LGI1, NEFH, EIF3C, APC2, GNA13, GNAI2, PCLO, RAP2B, DCTN2, SPAG1, ABCD3, PCDH1, ACOT8, TRPM3, ADCK1, DDX1, STX1A, GIT1, SLMAP, THEM6, RASA3, TMCC1, LRFN5, ADCY9, SLC30A9, PIP, UNC5A, SFPQ, DLG3, RDH11, EXOC3, SCAI, GSDMA, DSC1, CRIP2, THY1, AGAP3, SRSF3, ERBIN, SYN1, RHOB, NONO, MLF2, PLEC, AMD1, TIMM50, SFXN3, PLCB1, SCN2A, FMNL2, HUWE1, RASAL2, ERH, TANC2, ACSL6, MAP6, ADCY3, EFR3A, RAB5B, MARK2, NXPH1, NPTX1, MVP, ALG2, FLOT1, ITPR1, LRRC7, PACS1, MT-CO2, CNNM1, MYL6, VAPB, RAB6A, GREM1, EPHB6, AP3M2, CDS2, ACTG1, NOS1AP, MCUR1, CENPV, PLCB4, GNAL, DDX50, CDK5, CADM3, WDR7, RAB18, XKR4, JPH3, HNRNPC, CRYM, IDH3A, RTRAF, ABCD2, PTN, PTPRD, CBLN2, PPP1CA, GPM6A, RAB3B, GRIK2, CCT6A, FUS, CAPZB, GNAO1, AGAP2, ATP6V0A1, PKP1, EEA1, NDRG1, MYO1D, TMCC3, MATR3, CCNY, SACM1L, NUDT21, VAPA, EIF3H, DAO, GNAI3, RTN3, RUFY3, TAOK3, VDAC1, MTUS2, BTAF1, FABP5, GFAP, MGST3, FARP1, CDC42BPB, EEF1G, TJP2, SYT3, MCU, AP1B1, AP3D1, RIMS1, RAB3C, SYT7, SPEF2, MAP4, ALDOA, GGCT, RAB15, ATAD1, PYCR2, LMTK2, RTN1, ARF6, EIF3A, ACSL3, DOCK9, TAMALIN, GSK3B, DTNA, MACF1, PSD, TRPM7, CBLN1, KNDC1, NF1, KCND2, DOCK7, BCAR1, PGAM5, SQOR, RALY, HCN2, HELZ, CD5L, KIF5C, AJM1, PSD3, SBSN, PISD, GNAZ, MPRIP, CPT1A, SFXN1, MYO5A, XKR7, SNRPD2, NRP2, AP2S1, PRRT2, RTCB, STX7, DAAM1, RAB1B, MCCC2, RAN, KCNQ2, KCNQ3, VAMP2, SYNE1

Column: 41467_2026_77377_MOESM4_ESM.xlsx-Fig2b-Unnamed_4
Genes (844): VDAC1, PHF24, TIMM29, HAP1, GRIK4, TRPM3, HK1, NCDN, SPAG1, NLRX1, AP2B1, CSRP1, AMPD2, DSC3, EIF3D, ACTN1, RAB30, GRIA1, MCU, LARP1, KCND2, BDH1, RAB18, JPH3, EEA1, JAK1, PTPRD, PURG, U2AF2, TECR, ACTG1, PCCB, ARPC3, EEF1D, SERPINA1, PGAM5, CMC1, CNR1, S1PR1, SYT7, TMEM35A, CKAP4, DDX5, UQCRC2, SDHA, PEX14, DGKE, RTN1, PCLO, KIFAP3, SLC25A15, UQCR10, EXOC3, LRRC7, SYNJ1, PTPRU, FXR2, HSDL2, RDH13, MYH10, TIMM23, TOP1, AP3D1, KCNA2, EIF3G, BRSK1, OLFM1, RAB10, ALDOA, EPHB6, ST7, AJM1, GRM2, ETFA, CPSF6, TMCC1, HSDL1, SHFL, CDC42BPA, ABI1, WDR47, AIFM1, DMWD, CDC42, FBLN5, SLC25A14, RRBP1, VAPB, GPD1L, RAB6B, PRDX4, CYLD, SGPL1, KCNB1, PI4KA, ASTN1, OPA3, MICOS13, RTCB, STUB1, STX12, CPNE4, SLC30A9, ACSL3, IKBKG, ARF6, SMDT1, SYTL5, CPNE2, TMCC2, SPTBN1, MTMR1, WWP1, LZTS2, DHRS1, DCAKD, MAP1B, ABCB7, SGIP1, ADCY5, BCR, ADCK1, GNAZ, CDIPT, ACAT1, KCNC4, ANXA7, PDCD6, CMC2, SRPRB, GPAM, PHGDH, BCAS3, KCNQ2, DAAM1, GNAI2, KCTD8, LMF2, EIF3K, DCLK2, CLINT1, HNRNPL, NWD2, CNTN1, NCOA5, MCAT, TFG, LIN7A, MOBP, RHOG, BNIP1, EMC7, TTC7B, ITM2B, DTNA, TMOD2, RGS9, NLGN2, HCN2, EIF3E, ESYT1, SAMM50, EIF3H, PTPRT, AP1B1, ADCY8, IRGM, GRM4, ATP6V1D, ATP5PO, PLD1, FSCN1, BAG2, CCNY, EIF3F, MLC1, DSC1, LASP1, CDS2, AKAP5, ANXA6, KIF2A, LMNA, XKR4, RTN3, RASA3, COQ8A, STMN3, PDE4B, SQOR, AGAP2, ALDH2, RAB1A, PPP1R12A, MYADM, VPS36, RAB14, RAB1B, ADCY1, KLC2, LIN7C, TRA2B, RHOT2, PRPS1, JPH4, BTAF1, VAMP2, NEBL, AGFG2, RDH11, ITSN2, KTN1, HNRNPC, RHOA, PTCD3, RBP1, GGCT, KIF3A, ARPC2, RHOB, PYCR2, CHMP3, KMT2A, LGI1, TASP1, RRAS, EEF1G, PHB2, EFR3B, ATP5ME, NPTN, TTYH3, KIF5B, PRSS3, MICU1, AMPD3, CDK17, TEN1, RBFA, WDR48, C1QC, DCLK1, SYNE1, GRM3, IDH3A, PCDH9, RTN4, KCND3, NIPA1, KCNC3, RAB8A, GNAI1, ADCY9, MICU3, EEF2, MLF2, AP2M1, MAPK8IP3, AP3M1, KLC1, EPPK1, OBSCN, PLPP3, VTI1B, SLC25A16, VPS4A, RGS7BP, GRIP2, ABCA5, OGT, AP3M2, GNAL, NEFL, PAK5, RAB3B, RAB3A, PURA, ZP2, ITPR3, SLC32A1, SSBP1, GFAP, PRDX1, NUDT21, SCN2A, AGAP3, MTDH, TNIK, NAV1, MYH14, ALMS1, NPTX1, ACOX3, COX5A, TAOK3, DHRS7, PTK2B, SYNPR, YKT6, SBF1, ADD2, DHCR7, RAB12, HNRNPU, RAB5A, DCTN4, XKR7, MTMR2, NFS1, POF1B, LONP2, FUS, PPP1CB, VAMP1, PPP1CA, GCDH, NCAM1, AGO2, TRPV2, PRRT2, TMCC3, DHX9, MTCL3, KALRN, PPP1R13B, RAB2B, PLIN1, SYNPO, COX6C, CPT1A, MT-CO2, ATP9A, HGS, MAP9, FARP1, MMGT1, MVP, CAPZB, SYT1, MBP, FAAH, GPX4, MAST1, DAO, PTN, SRSF3, SMAP2, BCAS1, SLC25A10, GPD2, RAN, AP2A1, FAS, DGKZ, THY1, RAB7A, AGK, XPR1, ABHD3, EMC10, APOO, RAB3C, EIF3I, GTF2I, PCBP1, BRSK2, RAC1, ACOT9, TMOD1, OPA1, DGKI, CBLN1, EXOC1, CPSF4, ATP6V0A1, DMXL2, SYT9, HNRNPM, GAR1, SYCP1, RAB4B, EMC1, FMO5, HSPB1, MAGI2, PDK2, ANK2, LDHA, SCP2, KCNQ3, SNTB2, PHB1, MTCH2, BSCL2, ACTN4, TJP2, BAG5, PAQR9, DPP10, VDAC2, STT3B, GRIK2, SYN2, APC, TUSC3, DHX30, PDK3, TWF1, C1QL3, FMR1, RRAS2, GPC1, AIMP2, RPN2, DDX3X, CDH11, LZTS3, NOS1, MYH9, SV2A, TAMM41, PRDX2, MTARC2, RGS11, ACTB, TPM3, DOCK7, EPB42, SFXN5, PRRT1, RIMS1, ACAA1, EIF3L, LGI2, HCN1, SFXN3, PRDX3, PRRT3, ARL8A, RAB5B, ST7L, RTRAF, DLG2, UBAP2, SCN2B, PALM2AKAP2, RAB21, NDRG3, MAG, ENPP6, PABPC1, EXOG, ARPC4, ITIH2, AMD1, CD47, PLCB1, NUMB, PTPRF, TDRD3, SYT11, TOMM20, MOG, PABPC4, GULP1, UQCRQ, HECW1, USP9X, ATP5PD, SDHB, G3BP1, GRIA3, FLOT2, LRFN1, GRM1, ICMT, MYL6, GFOD1, MYO5A, NSF, RAP2A, PORCN, RDH14, GRID2, LMTK3, MARK2, STAM, NUBPL, WDR82, CPNE6, TAMALIN, SLF1, PKP4, CD5L, HBB, SH2D5, EIF3C, CLMN, PTPRA, MAP1A, DCD, KCNJ3, HADHA, FLOT1, SYT2, APOE, WASF1, STIM2, CRYM, RALA, ERC2, SNRK, RCN2, LRFN4, MAST3, EMC4, NCLN, CAMKV, CDC42BPB, SEC13, C1QA, INTS7, KCNQ5, EIF3A, MRS2, GLRA1, PLEC, EPN1, MCCC2, HMGCL, TENM2, PRMT1, MINK1, PRPF19, GRM5, HYOU1, TUFM, EMC8, KIAA1217, CCT6A, DDOST, DLG3, GNAO1, SYN3, ACOX1, RAB35, PSD, VPS35, AP3B2, HNRNPK, NONO, ADCY2, MYO1D, FAT4, TRIM2, FRY, NDRG2, DDX1, LRFN5, SYN1, ACSL6, PNKD, FIBP, ATAD1, HSPA9, NHSL2, EMC3, CERS1, DSG1, NEFH, SYT5, DGAT1, HABP4, PCDH1, WDR77, TPPP, RCN1, RABL6, EIF3M, MFN2, ANXA2, UBAC2, NUMBL, FMNL2, STON2, WIPI2, RAB5C, ANK3, MATR3, CENPV, MTCH1, ABCE1, TYRP1, FLII, TAOK1, AGAP1, IDH3B, PYGB, VDAC3, AQP4, ARF4, UBE3B, PRDX5, DMD, U2AF1, IKBKB, EIF3B, ACVR1, TENM3, MTX2, NTRK3, EFR3A, GNAQ, SYNC, ZMIZ1, VWA8, NFASC, GLRA2, MARK3, KIF5C, PDIA3, G3BP2, LIN7B, PTGR3, AP3S2, WDR37, OGDHL, NGEF, MOGS, NEFM, HSD17B10, APOB, MASP1, ITPR2, MLH1, GSK3B, GPHN, PURB, TOP3B, CRIP2, DECR2, KCNN2, CROCC, FXR1, BSN, RAP2B, NUFIP2, HTRA1, DAAM2, NTM, LGI3, CDKL5, EWSR1, BLMH, DLD, RIMS2, DCTN3, RBM15, PEX13, GPM6B, UQCRC1, MARK1, CCSAP, FBXO41, CCDC88A, ERH, PTGES2, GRM7, UNC5A, GRIA2, APOBEC3H, RPL14, PCBP2, THEM6, GSDMA, FYN, GNAI3, CDSN, GALC, MAP4, HADHB, SRPK1, DPM1, ABCD3, AP2A2, CTBP1, TGM3, NOS1AP, ACOT8, GIT1, GRIK5, SLMAP, AP3S1, KIF3B, KCNA1, RBM14, MPP2, MADD, ACTN2, PLCB4, TRIM9, MYO6, UPF1, DLG4, DGKB, RUFY3, GNB5, CSNK2B, GRIP1, CDK18, MRM1, TAOK2, DHRS4, WDR7, CNP, SKP1, ATP6V0C, JCAD, GPRASP1, SNRPD3, RAB6A, NEGR1, RHOT1, NF1, APOA1, ALDH18A1, PHYH, LDHB, TOMM40, TRIM3, RAB15, YLPM1, AIFM3, BOK, ABCD2, PPIB, PISD, ITSN1, PKP1, SV2B, ITPR1, DOCK3, JPH1, TIMM50, CENPF, C1QB, MYO1B, RGS7, ITM2C, AAK1, DLG1, DCTN2, HACD3, SNPH, CBR4, NDRG1, CLPP, TENM4, MFF, DRG1, EMC2, PLLP, DOCK9, MCCC1, CYTH3, SYT3, CDK5, EEF1A1, PPIA, SCAI, PDE2A, GPM6A, TANC2, STX1B, EHD1, UQCRH, LMNB1, TRAF3, PSD3, IST1, AIMP1, ROGDI, RAP1A, NLGN3, GSTM5, DNM1L, TFRC, BANF1, VGF, FHL1, TRIO, MYO1C, SFPQ, ALG2, ARL8B, AZGP1, DCTN1, AGFG1, PPP2R1A, EXOC4, TAPT1, ERBIN, ALYREF, RASAL2, SACM1L, MEST, MAP6, TRIM21, SFXN1, PHAF1, MGST3, EHD3, PGK1, TGM1, EPS15, RHOF, ACOT6, GNA12, FRMD5, MAPT, ABCF2, MPC2, ACAD8, AKAP9, NME1, MARK4, MACF1, SBSN, RACK1, PPP1R3A, REEP2, STX1A, ADD1, VAPA, AP2S1, SRP68, REPS1, MPC1, FABP5, MPRIP, PIP, RAB2A, GREM1, PTPRS

Column: 41467_2026_77377_MOESM4_ESM.xlsx-Fig2c-protein_abundance_ratios_related_to_Figure_2C
Genes (8): PTPRS, PTPRD, CBLN2, CBLN4, TAFA2, CBLN1, XKR6, CBLN3

Column: 41467_2026_77377_MOESM4_ESM.xlsx-Fig3b-tnR-values_related_to_Figure_3b
Genes (935): OBSL1, RUFY3, HYDIN, GRM1, CPNE5, BLMH, ARMC6, SYT7, RPL14, ITM2C, ICAM5, SPTA1, PNKD, EFR3B, STRN, CPT1A, FUS, ADD2, C1QBP, CSN2, PPTC7, GLRB, SPRY3, CAAP1, SLIT1, AP3S2, BAAT, DAAM1, PURG, NLGN3, MICOS13, SBF1, SYT2, SFXN3, PYGB, MATR3, DCAF7, ACBD5, SRPK2, VGF, GPSM1, NTRK3, AIFM1, VPS11, RAB12, CHMP6, G3BP2, MAP1A, GCDH, RRAS2, PGAM5, CSMD2, AMOT, MYO3A, RAB5C, MPRIP, ZG16B, CDIPT, KIFAP3, PRRT1, TEN1, RAB35, HACD3, DHCR7, ATP6V0C, ILF3, CCSAP, DAAM2, WDR1, LIN7C, GPC4, GFOD1, SLC12A7, GRIK5, XKR6, ALDH5A1, EPB41, NBEA, AMPH, RIMS2, CADM1, YKT6, PCCB, MTCH1, ATP5ME, TRIOBP, VAPB, RTN4, SBSN, SV2A, ABR, HNRNPU, CABLES1, MIB2, GGCT, L1CAM, CLMN, FAS, GPD2, BTBD9, COPA, TAFA1, AGAP2, NPTN, PSMD6, CRYM, GLRA2, HCN1, PI4KA, OLFM2, PRDX5, KIF5B, NCAM1, EXOC4, SDC4, SYT1, TPGS1, EMD, GIPC1, CDC42BPA, PKP1, HECW2, RIT2, MAGI1, SYT11, STAU1, ESYT1, SLC25A16, PLCB4, ITPR1, GPC1, CRYAB, GRID2, ACTN1, PHB2, LMTK3, EIF3I, PRDX6, ACOT8, SLC30A3, JPH1, SCN1B, TFG, TBXAS1, LGI1, CBLN1, NUBPL, CADM4, AJM1, SQOR, LRRC7, MAP6, DLG2, UACA, OPA1, KGD4, AP3S1, TPM3, FYCO1, CLINT1, CDK5, RTRAF, CPNE6, MTX2, PDE4D, GSDMA, NOS1AP, VWA8, LIN7A, IDH3A, VPS51, CD81, KLC2, RAB3C, ABHD3, OLFM1, GSK3B, CDSN, KCNN3, RBM43, MAPT, MYO1C, MYH10, SDC3, ADCY9, CNNM2, CLSTN3, PMCH, FLOT1, RRBP1, PRDX4, RASAL2, ETFB, TRIM3, DCLK1, KCNN2, ELOB, KCNQ5, ATP5PO, UCK1, PGK1, GNA12, BDH1, NXPH1, TRIM9, PGBD5, MT-CO2, VDAC3, KCNB1, ROGDI, RHOT1, SRR, ABCB9, PPIA, EPHA4, DSC1, PCLO, MYH14, UBE3C, PYCR2, APOE, FAHD1, CNP, PABPC4, DSG1, LZTS3, GSTM5, S1PR1, NAV1, MTMR1, HNRNPC, ANXA2, NWD2, RASA3, SIK3, NLGN4X, TNIK, SF3B3, NLRX1, SF3A1, HYCC2, KIAA1217, TAOK2, ARF4, DPP6, WDR82, TFRC, NUFIP2, PDE2A, TENM2, RAB30, RTN4R, CHMP3, OGT, ABCD3, CSNK2B, PSD, SYNPR, MTARC2, RIMS4, RAB15, GID8, SRSF3, VPS35, MOG, SYT5, TAFA2, MOGS, VTI1B, CPNE2, VPS53, STT3B, SAMM50, HKDC1, DECR2, APOB, SYNJ1, CYLD, CBLN2, SPON1, ANK1, ATP9A, MYH11, MARK2, MAP4, ACTN4, NSF, GPX1, REM2, GNAI3, PRDX1, AP2A2, MEST, MAGI2, SFXN5, PRRT3, ATP6V0A1, GPD1L, AGAP3, CDK17, LMO7, VPS18, DGKE, PANX2, GLRA1, DCTN1, MADD, PPM1E, HAP1, MYO6, DOCK3, PEX6, NOS1, AIP, VDAC2, RAB3A, MRTFB, MPP2, PLIN1, EEF1G, PTPRD, C2CD5, PARL, U2AF1, CPSF4, AZGP1, MYO1B, PORCN, VAMP2, KCNIP3, PSMD7, DMWD, VAMP1, MCCC1, NEFL, NONO, MARK1, GRM4, RTN1, ARL8B, LUZP1, LASP1, MTCH2, EEF1A1, WFS1, TRAF3, SYCP1, ODAD2, LACTB, PJA2, NOP56, TGM3, AGK, JAK1, HSD17B10, MTDH, CBLN3, FMR1, ITPR2, THEM6, LRFN3, ARPC2, MFF, HAX1, DPM1, TSC1, PDK2, CROCC, SYTL5, DGKZ, CADM2, FLII, KCNC3, MRM1, NSG1, KPLCE, AP3B2, NCAM2, RIN1, MICU3, GET1, FIBP, UQCRC1, WDR45, CSRP1, RALY, SNRK, PTN, VPS16, SIRPA, RACK1, RAB10, EEA1, UQCRQ, GRIA1, CBR4, ATP5MG, TRIM2, SYN2, PICK1, DOCK7, STAU2, CNNM1, EPHX4, TSC2, ATP6AP2, BIN1, DLG5, RBM14, SLMAP, ASPM, MYO5A, MYL4, KCTD8, TAMM41, PDCD6, GNAI1, UQCRH, MACF1, PDK1, MCAT, PTPRA, RAC1, GRIP2, GAB1, WDR7, RAB1A, APOO, IDH3B, CCT6A, SDHB, TIMM50, GRM2, UBAC1, PPIB, NLGN1, ANK2, HSPA9, FBXW11, RAB1B, WDR41, RGS7BP, DDX3X, PHB1, ELP3, CDC16, TUFM, ABCA7, MYL6, ADCY1, MAST3, SYNE1, ROBO2, HNRNPM, KALRN, GNAZ, PTPRS, DDX5, NLGN2, CDC42BPB, RCN2, PCBP2, MYL6B, DMD, KTN1, CPSF1, UBAC2, PCBP1, TOP2B, AIMP1, ACAD8, ACAT1, PDIA3, ENPP6, AKAP9, PACS1, SPAG1, KCND2, RAP2B, GNAQ, ELAVL1, PDE4B, KSR1, TGM1, SFPQ, PLPP6, STMN3, PTCD3, AMPD3, GNAO1, AGFG1, SFXN4, CD47, DCTN3, PPP1CA, HK1, OPA3, GSG1L, GHITM, PYGM, RGS7, SLC25A10, DPP10, DLG3, GIT1, STX12, VAPA, PCDH1, CHTOP, CISD3, MBP, MAGI3, GRIK2, GRM7, RAB5B, STX1B, SH2D5, FXR2, ALG2, UBL4A, GPM6A, RAB6A, LIFR, GRIA3, SNPH, UPF1, PPP1R3A, SYN1, WDR26, BRCA2, ELOA, CALR, WDR45B, SCN2A, NEFM, MRS2, HIP1R, VDAC1, CDC42BPG, RHOG, ACTG1, ARPC3, ZWINT, STRAP, RAP2A, CCP110, KEAP1, NXPH3, GAR1, AGAP1, EEF1D, ARAF, EMC2, AP2S1, TRIM21, DMXL1, GRIA2, RDH13, ITSN2, TUB, CTBP1, PRSS3, RNF20, ERH, AQP4, DIP2A, PPP1CB, TRPM5, MICU1, GAS7, LRRK1, WDR48, ALCAM, TENM4, ILF2, FAT4, MYH9, MRPL58, HSDL1, LZTS1, PCDH9, LSM12, SKP1, CSDE1, DLG4, PHF24, MAST1, HTT, RHOA, PSMD3, AMPD2, MOBP, AP3M2, JPH3, EWSR1, AP2A1, RBM39, SSBP1, KIF2A, BRSK1, TUSC3, ACTN2, RYR2, GPRASP1, ITPKA, SMDT1, GRIK1, DGKB, STUB1, DIP2B, FHL1, SDHA, REEP3, PLEC, HADHB, BSN, EXD2, ADCY5, SNTA1, ERC2, AP1B1, ACSL3, GPC6, MCU, SLC32A1, STRN4, DCTN2, NUDT21, DNM1L, EXOG, TTC7B, XKR4, GPHN, RAB7A, ITSN1, MTCL3, BCR, LDHA, STIM2, GGH, ACAA1, WDR37, PACS2, SV2B, SORBS3, DAO, CYRIA, RIMS1, PRDX3, NFS1, ASAP1, PAK5, HNRNPK, DHX9, TFAM, CNTN1, DOCK4, MCCC2, TPD52L2, NEFH, EDC3, TTYH3, ACSL6, BAG5, GULP1, NF1, ABCB7, PPOX, HNRNPL, RTCB, OPCML, CD5L, RAB3B, MINK1, TJP2, U2AF2, PABPC1, ATP5PD, ECI1, MLC1, CDKL5, PCCA, SYNPO, RAB4B, GPM6B, CDS2, KIF3A, GFAP, SYN3, ITM2B, KCNA1, CPSF7, AIFM3, LRFN1, VPS41, ELP1, TRIM28, THOP1, UQCRC2, RBM28, AKAP5, AHI1, EEF1B2, TYRP1, CKAP4, SFXN1, CDC42, ARPC4, MLF2, PTK2, RAB18, DGKI, USP9X, STX1A, DUS3L, ADD1, ABCF2, CMYA5, NUMBL, ANK3, FARP1, SGPL1, ATP7B, MVP, SMU1, NHSL2, MSI2, REEP2, PURA, ADCY8, PTPRF, TWF1, FXR1, SLC30A9, PISD, ALDOA, RHOF, DBF4, CNOT9, TANC2, GNA11, NEBL, HGS, ESYT2, NDRG3, RAB2B, ALYREF, APLP2, DCD, PSMD2, HNRNPR, ARMC8, AMD1, TPPP, ABCD2, AHSA1, SLIT2, MIOS, SRPRB, CEP68, RPS4X, ALDH2, NGEF, PSMD1, KIF5C, DCTN4, AP2M1, PKP4, CASK, MARK4, TOP1, PRKRA, CYTH3, BRSK2, SRP72, ARF6, LIN7B, FBXO41, BANF1, CPNE4, DHX30, MYADM, BTAF1, MCTP1, PREX1, GRM3, HTRA2, TMOD2, CPPED1, DHRS1, PHGDH, MMAA, SPTBN1, CAPZB, ASTN1, PEX1, GRIK4, DLD, LARP1, RAB21, SCN2B, PURB, PRDX2, NCOA5, EEF2, MYO9A, NIPA1, TBK1, PDK3, CLIP2, AP2B1, TRPV2, SEC13, MAP1S, NUMB, ATAD1, KCNA2, UNC5A, NXPH4, RALA, OGDHL, TRIO, DHRS4, C1QL3, NDRG2, KIF3C, HTRA1, DTNA, DHX15, MAG, PALM, ALDOC, DDX1, STK39, RPAP1, NEGR1, OR8A1, LDHB, DTX3, ATP6V1D, TRAK1, MYO1D, PLPP3, GTF2I, BLOC1S1, MAPK8IP3, TRPM3, CRIP2, KCNQ2, OPTN, UCKL1, SLIT3, CPSF6, SNRPD3, NCDN, CISD1, APC, SCAI, DLG1, SHFL, GRIA4, APOD, GPX4, PEX3, FRY, CAP2, ILK, LSAMP, CENPV, GNAI2, BAG2, ADCY2, ST7, MARK3, ICMT, TMOD1, RAB2A, CADM3, KCNC1, ABHD6, OGA, ABCE1, PEX14, NCAN, PSD3, FSIP2, C1QB, RAB5A, ASTN2, MFN2, FAIM2, GRM5, RHOB, GPC5, COX5A, GCAT, KCNQ3, FMNL2, CAMKV, ADCK1, GCC2, MPC2, DMXL2, DCLK2, LGI3, GCN1, MTCL1, THY1, CCDC88A, TECR, ACOT9, CYCS, SYNE2, DGKG, MGST3, CBR1, RTN3, PTPA, XRN1, GLRA3, VPS4A, RAB14, NFASC, HACD2, NEMF, BSCL2, WDR47, PRPF19, RNF14, AP3D1, MAP1B, RGS11, STX6, ACTB, SNAP91
